Paper: PMC8481645
Source: Rummagene, which extracts columns of genes from supplementary tables. Genes are given as human symbols even where the study used another organism, and not in the table's order.

Column: fmed-08-727987.nxml--Unnamed_0
Caption: and inhibition of kinase activity, which utilize different combinations of protein domains and motifs (**Table 1**)  Mechanisms of SOCS action on cytokine signaling in immune cellsSTAT1STAT1/2STAT4STAT5STAT6STAT3?
Genes (5): CISH, SOCS1, SOCS5, SOCS2, SOCS3
